Paper: PMC4874534
Source: Rummagene, which extracts columns of genes from supplementary tables. Genes are given as human symbols even where the study used another organism, and not in the table's order.

Column: v1.xml-Table_1-Unnamed_2
Genes (9): SORCS3 DAB1 DSCAM LRRC7 PARP2 RHOBTB1 MRPS23 KNSTRN DGKH

Column: v1.xml-Table_1-Unnamed_6
Genes (11): SORCS3 DSCAM WHRN MRPS23 PARP2 COL5A1 DGKH KNSTRN ADAMTS14 LRRC7 RHOBTB1
